Paper: PMC8923992
Source: Rummagene, which extracts columns of genes from supplementary tables. Genes are given as human symbols even where the study used another organism, and not in the table's order.

Column: v1.xml-Table_5-Peripheral_inflammation
Genes (5): IL2, IL6, CRP, IL10, TNF
